Paper: PMC3022823
Source: Rummagene, which extracts columns of genes from supplementary tables. Genes are given as human symbols even where the study used another organism, and not in the table's order.

Column: 1471-2164-12-2-S8.XLS-sheet_1-Unnamed_2; 1471-2164-12-2-S8.XLS-sheet_1-Unnamed_10
Caption: CA was designed using validated assays. Gene expression assay information is in Additional File **8**  Additional file 8qRT-PCR data from irradiated and bystander cells, MS excel file  Click here for file
Genes (31): BCL2A1 BMP2 CDKN1A CLDN1 CXCL2 CXCL3 CXCL5 CXCL8 DKK1 DUSP2 FAS FGF2 GADD45A GDF15 GDNF ICAM1 IL1A IL1B IL33 IL6 KYNU LAMB3 LIF MDM2 MMP1 MMP3 POU5F1 PTGS2 SERPINB2 SOD2 TNFAIP3

Column: 1471-2164-12-2-S2.XLS-Sheet1-Unnamed_2
Caption: m, the number of candidate profiles. This run significantly clustered 174 out of the **2**  Additional file 2STEM clustering on irradiation gene response, MS excel file  Click here for file
Genes (20): BCL2A1 BMP2 CXCL1 CXCL8 DUSP5 GADD45A GADD45G GDF15 GDNF IL11 IL12A IL1B IL6 LIF MMP1 MMP10 MMP3 PLK3 TNFRSF10B VWCE

Column: 1471-2164-12-2-S2.XLS-Sheet1-Unnamed_3
Caption: m, the number of candidate profiles. This run significantly clustered 174 out of the **2**  Additional file 2STEM clustering on irradiation gene response, MS excel file  Click here for file
Genes (16): ASCC3 B3GNT5 EPB41L4B FAM20A GJB2 ICAM1 LAMC2 PLCL2 POU5F1 PRDM1 RELB SESN1 SLC16A3 SMC5 TRIAP1 ZMAT3

Column: 1471-2164-12-2-S2.XLS-Sheet1-Unnamed_4
Caption: m, the number of candidate profiles. This run significantly clustered 174 out of the **2**  Additional file 2STEM clustering on irradiation gene response, MS excel file  Click here for file
Genes (19): BRINP3 CNTNAP3 ELANE EPHA4 FAM50B FZD4 G6PD HOXB3 MRPS6 NR3C2 OLFML2B OPRL1 PER1 PRDM6 PTK7 RGMA SLC5A3 SMAD6 TOX

Column: 1471-2164-12-2-S4.XLS-Sheet1-Unnamed_1
Caption: the usefulness of the results, despite the use of 100 distinct profiles. Additional file **4**  Additional file 4STEM clustering on bystander gene response, MS excel file  Click here for file
Genes (22): ATP6V1C1 C9orf72 EPB41L4B FAS GJB2 IL12A LRRC8B MYBL1 NFKBIZ PLCL2 POU5F1 PPP6R1 PTGFR PTPRE SESN1 SLC16A3 SLC30A1 SLC39A8 SLC6A15 TNFRSF10B TNFRSF10C ZC3H12C

Column: 1471-2164-12-2-S4.XLS-Sheet1-Unnamed_2
Caption: the usefulness of the results, despite the use of 100 distinct profiles. Additional file **4**  Additional file 4STEM clustering on bystander gene response, MS excel file  Click here for file
Genes (18): AHR ASCC3 BTG3 DUSP5 ICAM1 IFNE IL11 IL7R INHBA IRAK3 LAMC2 LIF LRP8 OSGIN2 PLK3 POPDC3 RNF128 THSD1

Column: 1471-2164-12-2-S4.XLS-Sheet1-Unnamed_4
Caption: the usefulness of the results, despite the use of 100 distinct profiles. Additional file **4**  Additional file 4STEM clustering on bystander gene response, MS excel file  Click here for file
Genes (8): B3GNT5 CD69 GPATCH2L PTGES RGS9 SMC5 SRSF12 TSLP

Column: 1471-2164-12-2-S4.XLS-Sheet1-Unnamed_5
Caption: the usefulness of the results, despite the use of 100 distinct profiles. Additional file **4**  Additional file 4STEM clustering on bystander gene response, MS excel file  Click here for file
Genes (6): HSPA4L IL13RA2 PHEX PLA2G4A RRM2B ZMAT3

Column: 1471-2164-12-2-S7.XLS-Sheet1-Unnamed_1; 1471-2164-12-2-S7.XLS-Sheet1-Unnamed_11
Caption: or was a non-uniformity outlier were filtered out. This resulted in a dataset of **7**  Additional file 7Microarray data from irradiated and bystander cells, MS excel file  Click here for file
Genes (143): AEN AHR ANXA10 ASCC3 ATP6V1C1 B3GNT5 BBC3 BCL11A BCL2A1 BIRC3 BLOC1S2 BMP2 BRINP3 BTG3 C2CD4B C3orf52 C9orf72 CCK CD69 CLDN1 CNKSR3 CNTNAP3 CXCL1 CXCL5 CXCL8 CYP26B1 DDIT4L DEPP1 DKK1 DUSP5 E2F7 ELANE EPB41L4B EPHA4 EPHB3 EVI5L FAM20A FAM50B FAS FGF2 FZD4 G0S2 G6PD GADD45A GADD45G GCLM GDF15 GDNF GJB2 GPATCH2L GPR68 HOXB3 HSD11B1 HSPA4L ICAM1 IFNE IL11 IL12A IL13RA2 IL1A IL1B IL33 IL6 IL7R INHBA IRAK3 IRF1 LAMB3 LAMC2 LIF LRP8 LRRC8B MDFI MIDN MMP1 MMP10 MMP3 MN1 MRPS6 MT1A MT1B MT1E MT1H MYBL1 MYH11 NEFM NFKBIZ NR3C2 OLFML2B OPRL1 OR11A1 OSBPL3 OSGIN2 PBX2 PER1 PHEX PIDD1 PIERCE2 PLA2G4A PLCL2 PLEKHA6 PLK3 POLH POPDC3 POU5F1 PPP6R1 PRDM1 PRDM6 PTGES PTGFR PTK7 PTPRE RELB RGMA RGS9 RNF128 RRM2B S100P SEMA4D SESN1 SLC16A3 SLC30A1 SLC39A8 SLC5A3 SLC6A15 SMAD6 SMC5 SOD2 SRSF12 STC1 TESC THSD1 TNFRSF10B TNFRSF10C TOX TRIAP1 TSLP TUT7 VSTM2L VWCE WWOX ZC3H12C ZMAT3

Column: 1471-2164-12-2-S5.XLS-Sheet1-Unnamed_1
Caption: number of clusters, we used the gap statistic. We examined k = 3 and **5**  Additional file 5FBPA clustering on bystander gene response, MS excel file  Click here for file
Genes (37): C2CD4B C9orf72 CCK CD69 CXCL1 DDIT4L DUSP5 FGF2 GADD45A GCLM GDNF GJB2 GPR68 HSD11B1 IFNE IL11 IL13RA2 IL1A IL1B INHBA LIF LRP8 MMP1 MMP10 NFKBIZ PHEX PLA2G4A PRDM1 PTGES PTGFR RELB SLC30A1 SLC39A8 SOD2 STC1 TESC TUT7

Column: 1471-2164-12-2-S5.XLS-Sheet1-Unnamed_2
Caption: number of clusters, we used the gap statistic. We examined k = 3 and **5**  Additional file 5FBPA clustering on bystander gene response, MS excel file  Click here for file
Genes (22): ANXA10 BBC3 BRINP3 CYP26B1 FAM50B G6PD GADD45G GDF15 IL12A MRPS6 MYBL1 NEFM OLFML2B OPRL1 OR11A1 PBX2 S100P SLC5A3 TNFRSF10B TNFRSF10C TRIAP1 VSTM2L

Column: 1471-2164-12-2-S5.XLS-Sheet1-Unnamed_3
Caption: number of clusters, we used the gap statistic. We examined k = 3 and **5**  Additional file 5FBPA clustering on bystander gene response, MS excel file  Click here for file
Genes (13): BCL2A1 BIRC3 CXCL5 CXCL8 G0S2 IL33 IL6 LAMB3 MMP3 MT1A MT1B MT1E MT1H

Column: 1471-2164-12-2-S3.XLS-Sheet1-Unnamed_1
Caption: Gene expression of the 2**3**  Additional file 3FBPA clustering on irradiation gene response, MS excel file  Click here for file
Genes (37): AEN ANXA10 ASCC3 BCL2A1 BRINP3 C3orf52 CNTNAP3 CYP26B1 E2F7 ELANE EPHA4 FAM50B FAS G6PD GADD45A GADD45G GDF15 IL12A IL6 LRP8 MRPS6 NEFM NR3C2 OLFML2B PBX2 PTK7 PTPRE RGMA SESN1 SLC30A1 SLC5A3 SMAD6 SOD2 TNFRSF10B TOX TRIAP1 VSTM2L

Column: 1471-2164-12-2-S3.XLS-Sheet1-Unnamed_3
Caption: Gene expression of the 2**3**  Additional file 3FBPA clustering on irradiation gene response, MS excel file  Click here for file
Genes (6): CCK DEPP1 IL13RA2 LRRC8B MN1 SRSF12
